Paper: PMC6969060
Gene lists read by software from the paper's tables and supplementary files (Rummagene). Names were converted to human gene symbols, whatever the organism studied; row order is not kept.

Column: 41598_2020_57476_MOESM5_ESM.xlsx-All_non-silent_mutations-Unnamed_6
Caption: We investigated global mutational patterns by analyzing base-substitution profiles and mutational signatures in tumor samples27,3**4**  Supplementary Dataset 4
Genes (1467): PPP1R3D KPNA3 IBA57 ARHGAP27 CTNNA3 SIX3 LDLRAD1 CNKSR1 RASSF9 HIF1A DENND6A SLC1A2 HSD17B13 TRHDE GPR149 CNOT12 FUT9 NOTCH1 EPB41L5 UPP1 OAS3 MON1A NBAS RMI1 FBN2 CAT ZIC2 ZNF326 TRPS1 OR56B1 TANC2 TEKT3 GPR156 KDM6B TFG AZIN1 EDA2R ERV3-1 CDH11 CHAT LCA5 DNAH8 SLC39A10 ZNF14 CABIN1 ARHGAP40 WDR75 POP1 NDRG3 LYST RIPOR3 DACT2 DPP6 TMEM79 PPFIBP1 ZNF707 CASR CSF2RB PXDN NEB ABCA12 CIART PCSK5 NBEAL2 ATXN1L GAD2 GARIN4 DMD PRRT4 DDX5 BCL2L15 PAK2 ERBB4 TBL1Y MTSS1 ZNF256 MYOF PBX1 MYBPC3 ADGRL3 ZDHHC1 PERM1 NCF2 TESPA1 HFM1 LZTR1 ZC3H13 NUP54 MED12 SDK1 TOMM70 UNC79 TUT4 DISP3 TG PCDHGB7 RAB14 SPANXN4 RHEBL1 GTF3C1 PLCB1 IK EPHA2 NT5C3A CYP21A2 CNTN1 MSH5 SLITRK4 TRIML2 ZNF582 TSEN54 CSNK1G1 MYH8 HSD17B2 TAF1 TPTE RPUSD1 CHD3 MON2 SH3TC2 EXT1 AJM1 TLE4 RBMXL3 KCP LCTL CAPRIN2 GJD2 SLC35D3 ALPK3 FAT4 OTOP2 ABCC9 SLC12A4 ALPK1 DOCK7 SCAMP1 PLD1 GLB1L3 UBA1 IFNA17 PLCB3 CDC73 LRRC15 LAMA3 FEV CDKL2 GLI3 PLXNB2 SLC17A1 MOGAT2 DHDH TENM2 CDK10 CHD7 PCDH8 SLC6A12 KLHL7 XRN1 SMCHD1 TGS1 KREMEN1 IPO7 FGA PPP6R2 TSSK1B TIGD1 MGP PCDHA3 TBX15 BRIP1 CDH2 UCP1 FZD6 HSP90AA1 STEAP4 ARHGAP36 CFAP58 ATE1 KRT6C SON RBMX HSPG2 PCLO OCA2 TLR10 HECTD3 PIGX WIF1 MAP3K1 PKD1L2 DLL1 FAM169A MYH4 GABRG1 POMGNT1 CDK17 RNF213 KDM5A DISC1 ILK OR6X1 NOS3 MUC17 ITGB5 FBXW7 C2orf42 MTG2 ADCY4 ZIC4 ERVMER34-1 SESN3 RPL3 GPRIN3 LRPPRC PCDHGA10 ARAP3 LHX1 FBP1 CCDC78 GABRD FANCA DNAJC12 ROBO2 COL19A1 BNC2 IGF2R SEC24D EVC2 SLC4A3 ZRANB2 GRIK2 ACSS3 CCDC42 DUSP6 ITGAM PATJ CAD TP53BP2 ZSCAN5A CENPB KCNQ3 ADGRE1 WWP2 ADAMTS17 SUPT20HL1 ANK1 SKOR2 GFRA3 COASY PHF21A OTOF ACVR1B SPTB HSPB1 KPTN PRDM16 BEND5 RFPL4AL1 WNT10A SRC PKP1 FBXO24 ANKRD30A UROD NTSR2 SLCO3A1 RBBP4 HNF1A C8A DEFB132 NLRP3 BUD13 LRRTM2 BBX MEFV BTBD7 ASB3 ZNF836 PDCL2 PCOLCE NME1 SLC25A20 TRIOBP ANKRD46 ZBTB2 PKP2 HCRTR1 GPR18 GBE1 EOMES DUSP23 EPHB6 ENO1 PCDHGB6 SETBP1 SEC23IP PAPOLB CAND1 TAF1L SMAD3 ADRA1A RNF150 FLG ELOA2 INTS6 HMCN1 WDR11 ZMYND8 MAP2K5 DNAH12 ZNF44 NPRL2 TUBGCP5 NCOA5 KLHL4 NBEA APOE TENM3 CCDC141 DAPK1 LRCH3 LAMA2 MALRD1 KIAA1549L ROBO1 OLFML2B IRF2BPL HDAC4 ZKSCAN5 LRP6 CEMIP ZNF134 RHOQ ZNF764 ARFRP1 TRAF6 GIT1 OSBPL6 RNF43 MAP3K5 SIDT1 SPRY2 SPATA31D1 ABCA4 ALPK2 MTMR14 MYO18B LGR5 MECOM LRP1 TRIM68 AR GLUD2 ZBTB35 MMP11 SHROOM3 PPP1R35 CATSPERE FILIP1 NAV3 ZNF648 COL6A3 PPP3R2 MIB1 PGBD5 PUF60 CPA3 GPATCH3 DNAAF11 SAP130 SPTBN5 DOP1A TRPM8 SORCS1 TMED10 PLEKHH2 SLC29A1 STK32B SF3B1 APOB KCNV2 OSBPL8 FOXJ3 C11orf65 CACNA1D ASPHD2 CACNA1C PCYT1B BCAT1 COL9A1 TMEM145 EIF5A2 PRKN CHST15 CLCN3 OR2G2 COL12A1 USP15 HSPH1 SLC25A52 RNF17 LONP2 ADAMTS12 WRAP53 RYR3 OR7A5 COL4A5 TACC2 SNX15 TSPYL6 GPRASP1 GABRA4 TENM1 DHX30 OVOL1 PPRC1 OPCML CTAGE6 TIAM2 FRYL SPPL2B CACNA1A IMPG2 F13A1 BRAF NTNG2 C4orf17 GRK2 SCN5A AMPD1 LRRC3B ANK3 SDK2 OBSL1 RYR1 ARHGAP12 COL15A1 AMIGO3 GRIN3A SIK2 SLC5A10 HIPK3 STARD9 GREM2 HNRNPA1 EPS8 CUL3 APC PLEKHF1 FSIP2 SLC10A2 NTN1 NDST3 MS4A15 DRP2 PRSS48 PROS1 HADH EIF2S3 OR8K3 GNAS UTP14C NRAP CNOT1 ADNP RAC2 KIF1A SH3BP4 EML1 BDP1 TMEM132D AFDN HEATR5A SH3GLB2 SLC25A3 HIPK2 RND1 ARHGEF7 CYLC1 ITGA2B ELP2 OR10C1 DGKI ABTB3 FOXH1 GNAL NPAP1 ATP1A2 XKR3 IQCF5 ROBO4 COPA ABCA2 SLIT2 ULK1 ANKS3 NF1 ATXN7 STRIP2 ABCB4 CRACDL COL7A1 IL38 TEX29 B3GNT6 COX4I2 ADAM17 GRIA4 RTTN CDAN1 PCDHB10 CDC50A SVEP1 PKHD1 COL18A1 C5AR1 TNN LRRTM1 KRAS CCDC9 THSD7B TEKT4 UTP4 KNDC1 NOXA1 TSG101 PLEKHA7 XPO4 CPS1 CHRNA6 PI15 COG8 CASP8 SLC9C2 ZNF622 REM1 INPP4A FGF14 ZNHIT6 GLI2 TMPRSS11F MAG SFMBT2 AP3B1 HTR2A KIF26A CAVIN2 MCMDC2 PCDH1 ZNF75D TAF1C ADGRA1 IRX2 LRFN5 NXF1 GALNT10 AKAP9 THY1 BRWD1 ADAMTSL3 MAP2K2 NUP205 PGK2 MYO3A PGC CIMIP4 MAGED1 SFXN3 DENND5B MYH6 ZNF433 TMT1B SYNJ1 SETMAR PMFBP1 CDH5 HAL COL27A1 ISL2 SF1 IPO9 COX18 CPED1 NSRP1 KCTD8 WDFY4 TOPAZ1 ABCF2 TTC31 HOXC9 CCDC15 SCN1A VPS35 PNPLA6 LRRC43 EPB41L3 PCDHA12 GRIN2A PI4KA SLC25A46 BIVM-ERCC5 EFCAB5 FLNA FOXS1 FAT3 NLGN4X ADAM29 CLDN11 EIF4A3 SESN2 PROC CSNK1G3 FIGN NEK5 RLN1 VGLL1 KIF4A ZBTB46 PKD1 TTLL2 PHACTR4 RHOT1 FEZF2 SLC28A3 PLEKHH1 PTPRG FBXW5 ZNF530 ACTN3 ENTPD6 BSN C6orf118 PKHD1L1 PROB1 PMPCA TGIF2LX KCTD10 PYGM CAPN14 REPS2 GTF3C2 FOLR2 HDGFL1 LTBP3 TCF7L2 PDCD11 TYR LRRC4C FAM186A NOP9 FRY KIAA0753 SLC30A10 SEPTIN1 SMARCC1 CACNA1F ZNF850 GLE1 PTPRM ARID4A MOV10L1 LPXN SLC30A9 PAK3 MMD2 SALL3 ACOT4 DPP10 RSAD2 PDS5B CTNNA1 LCAT SF3A1 TMEM86A ROCK1 HOXA1 ATRNL1 CUBN UTP14A MIPEP CTAGE1 HECW1 GTF2A1 USP34 TET3 MGAT4B KMT5B AP3B2 CHMP4B KCNH7 ADGRL1 ST6GALNAC3 ANO4 SMAD2 MED12L PROKR2 KCNH1 SHANK1 OPRPN SSH3 CHERP ARAF NR6A1 VEGFB ZMIZ1 WNK4 YKT6 ATG13 CHAF1A CDH4 RYR2 LDLRAD4 TRPV5 XPNPEP1 LIN52 ZFHX3 MEGF8 CFH ANKHD1 PSMD13 SLC10A3 TJP1 XRN2 DOCK2 CENPE OR2D2 TDRD5 POGLUT1 TARP UNC13A SETD2 MAGEC1 PTP4A2 SMARCC2 DUOX2 NCKAP5 TUFM PRIMA1 PHEX PEF1 PHACTR3 PGRMC1 HPGDS FRAS1 VPS37C TRDN HDLBP ATP2B3 BCL2L12 ADAMTS7 MAGEB6 SMPD1 HRNR DHX9 CEP120 SYP MKI67 SORBS2 CMKLR2 KDM6A CFAP57 SSH2 PTCRA CD2 SEL1L3 BCAS4 CACNA1I CFAP100 STX16 RNASE2 RAPGEF1 DHRS7C CEACAM20 FAAP100 MAGEA12 PCDHA11 CDKN3 LENG1 CLDN23 AARS2 SPATA31A6 LBX2 PLEKHG5 STK38 CALHM6 DOCK1 LCT CD109 CEACAM1 MAP7D3 SYNRG ANKAR SLC6A14 NRG1 SELE CHST12 DYNC1I1 TRMT6 HTR7 SIPA1L3 PRM2 TAF6L NALCN LYNX1 AGK PLOD1 ZNF461 ITGB3 P2RY13 PITPNM3 DAPK2 ITIH4 TMEM200A NWD1 SORCS2 OR2T34 ABCC1 SLIT1 PCDHGA1 ANKRD36B KIF16B APOA4 CDHR4 ANAPC13 BCAP29 ID4 DENND3 MAPK3 DCBLD1 CPNE9 MAP2 DPY19L3 INKA1 KRTAP19-1 CCDC88A PC SKIC3 LAMA1 FAM13C CLVS1 AP1G2 RTL9 NNMT CDH22 NAA25 STT3B XYLT1 RIN2 IL20RA GABRG2 PDE4A BIN1 CCNK ALDH1L2 PTPRB PCDH20 ZNF92 BMS1 NCOR1 ARFGEF1 GAN ZNF205 ROR2 MYO9B F5 FAR1 DHRS13 KAT2A TSC1 MRGPRX4 LRP2 EXOSC4 TFAP2B LRRCC1 MED30 A4GNT TRIM3 SLITRK2 FOXE1 ATP13A2 SLC2A10 HECTD2 PER3 ALG5 GHRH FN1 USP26 CFHR3 LAMB2 CIMAP3 NELFB SOS2 GALNT9 SNX9 CCT2 ZFP64 MYF5 SMOX GANC PRR23A NTAN1 IFT140 RRH PAX4 ZNF429 FOXP3 CD93 KRT14 LRRC74A MSH2 ABCE1 KLHL32 CNP USP11 ZNF768 ADGRL2 ZNF169 MACF1 STK11IP KAT6B PIK3CA CMYA5 PRKACG RAB3GAP1 ABCA1 MFHAS1 ACTR1B KLHDC7A OR6C1 CDK14 DNAH17 PON3 HCN1 PRDM5 TJP3 IL23A PLCE1 TYRO3 SHCBP1L CDH23 ZC3H7B NSD2 UBA6 STXBP2 PIK3C2G POTEA INPP5D HSPB2 MKRN3 SLC1A3 ACTA1 SORBS1 DLGAP4 SYT1 DNAH11 CHTF18 ST18 GABRQ SCEL NLRP9 FLT4 PCDH17 MAP4K1 KRT26 GPER1 CNTNAP4 FAM124A SOAT2 MAP4K3 THBS4 ANK2 TNC DOK1 GABRR3 IGF2BP2 SARAF OR6B1 USP36 SIM1 TSFM PSMB4 GUK1 SLC13A1 MMS22L DBH NALF2 MYBBP1A FANCE PNMA8B GDAP1 F8 PACRGL KRT32 C18orf63 GLP1R SHCBP1 PPFIBP2 EPRS1 KIF18A FER1L5 CAMKK2 USP3 STRN4 CD200R1L TP53BP1 ABCB11 MYH10 CSMD1 TRMT1 GJA1 MYO9A PCNT DNAJC27 ELP4 FAT2 C21orf140 ANAPC1 FSCB CPLANE1 HCFC1 SRRM4 SCN9A TBC1D9 DCHS2 KLHL9 RAVER2 ANKS1B OR5K1 KCNT2 CLRN2 WDR81 MATK ZBTB20 GALNT16 KMT2C SLC7A5 ITGA8 NIM1K WNK1 RAPGEF6 RBM10 ZNF676 KIT KRT2 CCDC7 RIMS1 LEUTX TLR3 ZDHHC8 MDGA1 MYCBP2 AURKAIP1 SLC4A8 JPH3 PENK ELAVL4 PUDP TCF12 LPCAT2 FHAD1 YLPM1 ZNRF4 GPR107 ABHD14A SCAF4 ITGA1 GPC5 XRCC3 CRYBG2 FBLN2 SACS KMT2D NAP1L2 GP2 ABI3BP UST OBSCN PIK3IP1 MYCL PSD3 P2RY4 ATIC MUC16 MMP16 KLHL34 FAS RANBP17 FER1L6 TSLIG3A OSBPL5 UHRF1 CNEP1R1 USH2A FERRY3 DOK5 SP2 RELN MAP3K13 ATP12A SCMH1 TECTA PHACTR2 ZNRF3 TNFSF4 ATRX CLCA4 NRAS DTWD1 SEMA6A FKBP8 CHST6 CENPI PPEF1 IL12A CCDC191 CTNNA2 ADAM18 ABHD11 ZNF85 BTAF1 ATP10D ICE1 PTPRC PI16 PRDM9 ADGRV1 IL12RB1 NDOR1 SSTR4 TRIM64B ZNF675 L1TD1 CPAP GTF2F2 ZNF354B PRR21 VPS39 RALGDS DLGAP2 OVCH1 DCAF12L2 PXDNL SLC11A1 PDK1 KCNK13 AHCTF1 EPC1 AFF2 SLC24A2 PCDHAC1 CNTN3 H1-7 DHX15 NUP153 ZDHHC23 TRA2A OR4A15 PLCH1 FNDC1 SH2D4A SMC4 PHKA1 PIP4K2B CYB561 C5AR2 PREX2 ARSF ANKS1A TBC1D15 MYO10 RBP3 FNDC3B EVPL MPHOSPH6 BIRC6 C4A TSPAN9 ANO3 TMEM132E WDR64 OR4L1 AVEN TTYH3 SEMA3D STAM ESS2 ZEB1 ARHGEF25 ATM NCAPG2 LRTM3 TMPRSS9 PPM1L CHFR LRRC14 TGFBR2 PML MRPS17 PCDHB14 DCAF13 PSMC3 LRP1B GABRG3 SRBD1 PPFIA2 NEO1 NOX1 BLTP1 RP1 PTPRQ SOX9 TMEM62 TTN MAN2C1 AOX1 CSMD2 NINL ZNF629 TRIM64C DIRAS2 ALG14 CFAP91 RET ARHGAP24 HEATR3 NCOA7 SLC5A2 CCDC80 NHS CNGA3 HRC AFF3 LPIN1 REEP5 PER2 CDHR2 PRKACA GHDC OR11A1 AKAP6 MTOR ACOX2 ITGB6 FAM149B1 GDF5 CDK5 ADIPOQ SYCP2L DLG2 CNKSR2 ZNF235 KRT6B PCDHB15 SPTAN1 YTHDF3 MOCOS NPBWR1 DNAH3 MAGI1 EMX2 RNPEPL1 ACVR1 DNAJB9 NID1 GFM1 PIAS4 TP53 ENPP2 TRIM71 PRRC2B CDC34 CSMD3 MDGA2 GBP4 SCD5 PPP1R3A SCN7A MUC2 TTC3 ZNF90 ARID3A KCNN3 SI SNW1 IFT172 RASD2 DNAJC30 TRIM69 PNMA1 PRDM13 NKTR NRP1 PLTP PTK2 IFNAR1 ABCC11 NDUFA8 BMP10 UBE2E3 KLB ZNF227 KIF23 NRG2 PCDHA4 RAD18 RIOX2 SGSM1 GALNT6 ACACB TBC1D4 ELFN1 OTOG SHROOM1 CCDC57 MOGS PABPC3 NOL4 USP48 LILRA2 SLC12A3 ORC5 COQ7 EPPK1 IMPDH1 RALGAPA1 NOD1 HLA-DQB2 TENM4 PYCR3 ACTR8 BARHL1 TULP2 OR12D2 ADAMTS20 CACNB2 ZBTB44 TMEM132C SOX21 PAQR9 ZBTB8B MIOX ARHGAP31 KSR2 MED1 JAKMIP2 PCNX2 ARRDC1 INTS14 NPC1L1 FAT1 IFIH1 PRR32 TRIO ZNF462 MDN1 NANS FUT7 HSD11B1L GFY SLC13A2 ITGAD SLC9A7 TAB3 GJB7 POLR3A PITPNC1 ATG9A SYT14 SLC24A3 B4GALT2 NUPR2 AVIL GPR161 CCDC136 ITGA5 ZNF761 SLC6A8 PRLHR ELP1 CORO6 ACBD7 HDAC2 SYNE1 GEMIN4 NCAN PCDHGA7 IRX4 PEG3 USF3 ZRANB1 GCNT2 ZBTB37 MPDZ ADCY2 LNX2 SLC8A2 MGAM HDAC5 AQP1 TNRC6A MED4 PROM1 PTRH1 SELENON IZUMO3 JAKMIP1 ZNF606 CABS1 SULF2 DMAP1 COG4 PDE4B ZNF17 FUT2 CCT8 ZFYVE26 FUBP1 PLEKHM2 DIO3 ZNF674 LILRA1 PEMT FPGS SPECC1 LAMC1 PLLP RNF38 HAPLN4 NIF3L1 MAPK8IP1 WDR90 PKD2 NMD3 NLRP12 CA7 AGAP2 WNK3 SORCS3 UNC5D GRIN1 UTP25 MRPS6 BTK EP300 HPD CEP170B NDUFA9 ZNF318 RPS3A TMEM150C CAPZA1 EMC7 KLF14 CEP170 LCK ACACA RASA3 CDK5RAP3 MYRF COQ3 JHY FFAR2 SLC35G3 TNPO1 CFAP45 CCNA1

Column: 41598_2020_57476_MOESM5_ESM.xlsx-REACT-001-Unnamed_6
Caption: We investigated global mutational patterns by analyzing base-substitution profiles and mutational signatures in tumor samples27,3**4**  Supplementary Dataset 4
Genes (68): AP3B1 FLG APOB FN1 PTPRB COL7A1 SLC8A2 TMEM200A PAK2 MON2 APC NTAN1 CCDC7 FZD6 OSBPL8 FAT4 PRR23A ZNF648 TCF7L2 RBBP4 PRKN TTN IMPG2 PCLO SLC4A8 TENM2 EPC1 LRTM3 SEMA3D SLC13A2 TACC2 FGF14 IFT140 ULK1 CEACAM1 ELP4 OLFML2B PIGX SELENON TP53 DOP1A RASSF9 PGK2 SLITRK2 ZNF85 GFY ZIC4 WDFY4 GPER1 ADIPOQ BNC2 FOXE1 HSPB2 ALG5 MIB1 PCOLCE AFDN PRRC2B OR7A5 PON3 KRAS KIF26A FPGS ACSS3 TMEM132C PPFIA2 MAGI1 DLGAP2

Column: 41598_2020_57476_MOESM5_ESM.xlsx-REACT-003-Unnamed_6
Caption: We investigated global mutational patterns by analyzing base-substitution profiles and mutational signatures in tumor samples27,3**4**  Supplementary Dataset 4
Genes (41): ARHGAP24 ARHGAP40 ATG13 TRMT6 SLC25A3 PCDH1 TP53 FBN2 TIAM2 TTN FRY GPR18 IRX2 KIAA0753 JAKMIP2 TPTE CFAP91 CNOT1 PCLO CCDC136 DNAJC30 RAB14 CHMP4B TRIM69 FBP1 KRAS WDFY4 TSC1 SOX21 PIAS4 DPY19L3 SEPTIN1 CAPZA1 ADCY2 CFAP45 CSMD2 DAPK1 MYCBP2 ST18 GRIA4 APC

Column: 41598_2020_57476_MOESM5_ESM.xlsx-REACT-004-Unnamed_6
Caption: We investigated global mutational patterns by analyzing base-substitution profiles and mutational signatures in tumor samples27,3**4**  Supplementary Dataset 4
Genes (87): SLC28A3 TAF1C UHRF1 NRG1 ABI3BP KNDC1 FER1L6 DENND6A FAR1 FBN2 DIRAS2 CCDC88A ZNF462 GHDC CMYA5 SH3BP4 LRRC4C FFAR2 ELAVL4 SRC VPS35 SPATA31A6 MED1 RELN SMARCC2 MYH4 PPRC1 CHST12 KRAS HAPLN4 SORCS1 ACOT4 COPA LAMA2 FRY ADGRL2 CCNK TG CHST15 CNGA3 MYBPC3 OR6C1 COL18A1 UNC13A MEFV SLC39A10 TLR10 ANK1 HRNR KRTAP19-1 KPNA3 PTPRG USH2A ITIH4 TANC2 APC RASD2 OR12D2 CDK10 CACNB2 OR10C1 PHACTR3 CACNA1C CDC34 KCNQ3 FAT1 SPANXN4 TTN KIF26A COX4I2 FAT3 FAT4 NSRP1 TUBGCP5 PCDH8 ZC3H13 RNF17 OTOG SHCBP1L PCDHA12 CHD7 GRIK2 EFCAB5 ENPP2 TMEM132D KSR2 SHANK1

Column: 41598_2020_57476_MOESM5_ESM.xlsx-REACT-006-Unnamed_6
Caption: We investigated global mutational patterns by analyzing base-substitution profiles and mutational signatures in tumor samples27,3**4**  Supplementary Dataset 4
Genes (45): PCDHA3 TMEM79 ADRA1A GJD2 CCDC42 EPHA2 LRRC43 CFAP100 TAF1L CSNK1G1 KRAS PIK3C2G MYOF ARHGAP36 ABCC9 SYNE1 FOLR2 SUPT20HL1 RNF43 SMCHD1 PTPRB PKHD1 SLC6A8 NCKAP5 COL4A5 ABCF2 PROS1 STXBP2 HCRTR1 TDRD5 DMAP1 OVOL1 LRP1B KDM5A VGLL1 SIDT1 ILK ZNRF3 PKHD1L1 MYO9B GTF3C1 GNAS CUBN LDLRAD1 NR6A1

Column: 41598_2020_57476_MOESM5_ESM.xlsx-REACT-007-Unnamed_6
Caption: We investigated global mutational patterns by analyzing base-substitution profiles and mutational signatures in tumor samples27,3**4**  Supplementary Dataset 4
Genes (51): ZFHX3 MGAT4B CHFR RRH GBE1 ELOA2 BTBD8 PITPNC1 ITGB6 CDKL2 DISC1 TRPM8 KIAA1549L DEPDC1 ZNF14 BIN1 EPHB6 SOS2 MCMDC2 OR2D2 SALL3 GPR156 LRP1 CSMD2 DENND5B MMD2 TTN IGF2BP2 RTL9 LILRA1 ASH1L MAGED1 SYT6 FAS ANKS3 SORCS1 RYR3 BPNT1 CSMD3 CACNA1I ITGA5 PIK3C2G LTBP3 FGA KREMEN1 OVCH1 TP53 MYH6 ZBTB20 RAPGEF1 KIF16B

Column: 41598_2020_57476_MOESM5_ESM.xlsx-REACT-008-Unnamed_6
Caption: We investigated global mutational patterns by analyzing base-substitution profiles and mutational signatures in tumor samples27,3**4**  Supplementary Dataset 4
Genes (122): MKRN3 BCAT1 NAA25 MOV10L1 MED12 EMX2 PTPRC CAMKK2 IL12A CDHR4 ZNF629 ATP12A NEB OPRPN CNKSR2 ZKSCAN5 PTRH1 GABRG2 TRIOBP NCAN EPPK1 THSD7B TTC31 ZNF134 FEZF2 BRIP1 GTF3C2 TTN FAT4 SESN3 CDK17 CTNNA2 GDF5 HMCN1 PREX2 F5 CCDC78 PXDNL GRIN1 TRAF6 MAG INPP4A TOPAZ1 ROBO1 SLC25A20 MYH8 WWP2 USP36 CDH23 CDH22 MYH10 SF3B1 ARHGEF25 SCN9A OR56B1 SYCP2L IPO9 POTEA PPFIBP2 NWD1 RPUSD1 CDH11 L1TD1 MTOR WDFY4 NSD2 ADGRA1 OR11A1 STK11IP GLB1L3 SKOR2 ADAMTS7 CDH4 OBSL1 EIF5A2 ALG14 PIK3CA SLC30A9 ABHD14A KCP OPCML CUBN CEMIP UPP1 MYF5 KCNH1 TP53BP1 F8 BLTP1 AVEN RBMX ITGB3 USP34 TTYH3 TP53 TNRC6A ZNF429 RNF150 CYLC1 CACNA1F PHEX ARFGEF1 ROBO2 ERVMER34-1 UNC13A SKIC3 FAM124A ERV3-1 PAPOLB THBS4 REM1 GABRQ SYT1 MPHOSPH6 B3GNT6 TRPS1 APC SH3TC2 ACTR8 ABCA12 RAVER2 SLC1A3

Column: 41598_2020_57476_MOESM5_ESM.xlsx-REACT-009-Unnamed_6
Caption: We investigated global mutational patterns by analyzing base-substitution profiles and mutational signatures in tumor samples27,3**4**  Supplementary Dataset 4
Genes (773): ABCB11 GREM2 FAM169A CTNNA1 TGFBR2 H1-7 PEG3 NCF2 SSTR4 GCNT2 PNPLA6 MYCL FGA REPS2 CAT MRGPRX4 AURKAIP1 PCYT1B MYO10 USP48 FBXO24 PPP1R3D XRN2 ZNF235 IL20RA RALGAPA1 UTP14A NCOA7 OR4A15 ZNF227 TMPRSS9 SH2D4A HTR7 PLD1 AGAP2 SORCS1 BMS1 STRIP2 ADNP BEND5 FEV NCAPG2 RIPOR3 LRRCC1 COG4 GHRH TTN OR6B1 LRRTM1 ADAMTS20 SF1 RPL3 PCDHB10 SNX9 RNASE2 TLE4 ATG9A LHX1 CLDN23 CAVIN2 F8 ATP13A2 ZBTB35 USP3 MAN2C1 MTSS1 PPM1L PUF60 CCDC80 CAD ANO3 ACACB HDAC5 MON1A ZNF768 KCNV2 PLEKHA7 IFNAR1 HDAC4 DHRS7C NPAP1 KIF23 GPATCH3 NAP1L2 ZNF92 CPA3 ID4 LAMC1 GUK1 ICE1 PHF21A BCL2L12 CHST6 PSMD13 C2orf42 MYBBP1A KIF4A NUP205 MAP2K2 MAGEA12 DUSP6 STRN4 SIM1 FUT7 CSF2RB GALNT16 SLC24A2 KMT2D CNP MS4A15 GPR161 CPLANE1 LRPPRC ZNF318 MAP3K5 CCDC9 PNMA8B TNC CIMAP3 MMP11 PI4KA CASR DNAH17 PCDHA4 P2RY4 PATJ INTS14 AFF3 NLRP12 ACOX2 RAPGEF6 KLHL9 ATXN7 STK38 HPD KCNK13 WNK1 NDST3 EXT1 TET3 SEC24D SLC24A3 NOD1 RIN2 RYR2 GLI2 MIOX MATK ITGB5 RFPL4AL1 CDK14 NHS ZNF17 MAP7D3 ZC3H7B NDUFA8 CLCA4 UHRF1 ADGRL3 CNTN1 P2RY13 SIPA1L3 GPRIN3 PTPRM DENND3 PRM2 ARRDC1 CLDN11 CD200R1L RBMXL3 DNAJB9 NNMT TEKT4 TAB3 TTC3 LCAT CHD7 SESN2 SYP TULP2 GALNT6 DOK1 ZDHHC8 TUFM CLVS1 FAAP100 DOCK7 OBSCN WDR75 RTTN ANO4 DPP10 NUP54 C8A ALPK1 WDR90 ARID4A ZNF44 CDH2 ARHGAP24 PRRT4 PLCH1 PPP1R3A AFF2 PUDP ATE1 CAPN14 SLC9C2 ALDH1L2 LRRC14 ATP1A2 ANK3 HFM1 MTMR14 C18orf63 RYR1 PLEKHH1 SPTBN5 NXF1 NKTR PRKN SF3A1 ARID3A ESS2 TUT4 NBEA ACTA1 FLT4 PIK3CA MGAM UBA6 EIF4A3 PCDHB14 NTSR2 SHROOM3 FSIP2 KRT6C SPPL2B KLF14 ANKAR NOXA1 CDK5 UTP4 GABRR3 CCNA1 FKBP8 BCAS4 PTCRA C5AR1 PSMC3 PROB1 TCF7L2 STX16 KRT26 SULF2 COG8 ABCC11 OSBPL5 POMGNT1 SPRY2 TFG VPS37C LYST KDM6B SNW1 IQCF5 MAP2 SCN1A TRIM68 ANKS1A PABPC3 MAP4K3 SLC10A3 COASY SLC10A2 NEO1 IK FIGN PDCD11 FOXS1 UROD ACVR1B PDE4A CDH23 ANAPC13 MIPEP TP53 SEMA6A ROCK1 SYCP2L PCDHGA1 TMEM86A FAM13C CNOT1 MDN1 CEP170B HCN1 ADAMTS17 ARHGEF7 GABRA4 SLITRK4 USH2A HTR2A MSH2 CFAP58 ASB3 EPB41L3 FER1L5 KIF18A SARAF YTHDF3 CDKN3 SFXN3 SYNE1 LRRC15 GP2 TAF6L AHCTF1 FILIP1 AOX1 LIN52 CABS1 ZFYVE26 NUP153 PMFBP1 HIF1A ABCB4 PCNX2 LRRC74A ASPHD2 PHKA1 ANK2 LRP2 SORBS2 CFAP57 IL38 DDX5 WNK4 APOE FSCB MUC17 HNF1A TSFM XYLT1 ZNF761 LAMA1 FUT2 NALF2 AKAP9 PRKACG SCD5 C5AR2 GIT1 EOMES SCN5A CCDC191 ZRANB2 PER2 SPTB PTPRQ SEL1L3 PRSS48 SIK2 PCDHB15 FOXE1 DNAH12 FOXH1 HSP90AA1 SPATA31D1 PLCE1 TMT1B MUC16 CENPB RSAD2 NOTCH1 ATM LPCAT2 HAL DHX15 TCF12 MRPS6 FUBP1 DGKI DENND5B TMEM145 IGF2R WNK3 DHX30 BUD13 SLITRK2 TSC1 EPRS1 PRDM13 SLC35G3 SAP130 PKD1 HSPB1 NDUFA9 SP2 CHRNA6 MFHAS1 PMPCA PSMB4 NELFB SHROOM1 PPFIBP1 CAPRIN2 PLXNB2 MAPK3 ABTB3 XKR3 PRKACA MYF5 DNAH3 NPBWR1 AMPD1 SETD2 LAMB2 PGBD5 SCAF4 PC SVEP1 ZNF648 CCDC15 SYNJ1 RNF213 RMI1 NOL4 RIMS1 GFRA3 DTWD1 PROC COQ7 MAGEB6 EP300 XPO4 DACT2 DBH SDK2 GFM1 ZEB1 TSPAN9 NLGN4X PAK3 STT3B PRLHR GLI3 MYH6 SLC9A7 RHOT1 GEMIN4 PLEKHM2 CA7 CNKSR1 GRIN2A PHACTR4 NAV3 AP1G2 DAPK2 ITGA1 SLC7A5 ADGRE1 MYH8 FANCE HEATR3 GALNT9 CYB561 TTLL2 NDOR1 PDS5B DMD EMC7 AZIN1 HSPH1 ARAP3 HSPG2 CHERP STEAP4 DCAF13 AP3B2 TENM4 CNTN3 GABRG1 ZNF707 EVPL PTP4A2 CACNA1A PCDHA11 RBM10 ABCA1 NME1 MALRD1 FBN2 HDGFL1 CENPE PNMA1 KCTD10 ATRX BRAF MED4 BTAF1 HECTD3 ITGA8 BCAP29 ATIC HPGDS HMCN1 TYRO3 ARHGAP27 PCNT ANKRD46 MOGS HDLBP TSEN54 BTK CHD3 CDH5 PCDH20 CAND1 ERBB4 KRT32 NPRL2 TNPO1 HSD17B2 SELE ARAF TRIM3 IMPDH1 HADH AMIGO3 PROM1 TEKT3 LYNX1 SSH2 LRRTM2 CCT2 MAPK8IP1 CD93 SON DNAAF11 TAF1 WDR81 FNDC1 CUL3 ANKRD36B ZNHIT6 PCSK5 MYO9A CACNA1D YKT6 LBX2 TANC2 SHCBP1 NTN1 NOS3 USF3 PLLP HIPK2 PIK3IP1 FNDC3B FBXW5 ENO1 PDCL2 ARHGAP12 LRFN5 PSD3 IFNA17 NOP9 ISL2 PLOD1 UNC79 FAM186A NDRG3 GLE1 MKI67 CABIN1 KLB AQP1 NANS NF1 XPNPEP1 GTF2A1 GPC5 NRP1 PHACTR2 KCTD8 YLPM1 CDHR2 SCAMP1 IRF2BPL COL6A3 CPNE9 RET MMS22L BMP10 NCOA5 KMT2C TENM1 ABCC1 UCP1 ATXN1L TNFSF4 FRAS1 MOCOS SMC4 NIF3L1 BDP1 TECTA GTF2F2 ZDHHC23 CDK5RAP3 ZNF836 MYCBP2 FOXP3 KLHL7 COL9A1 ZNF169 DCHS2 CFHR3 MUC2 LRCH3 ANKHD1 NLRP9 TMEM62 SLC12A3 MED30 LAMA3 SPTAN1 ZRANB1 OR4L1 TMEM150C LEUTX SLC5A10 OR2T34 MDGA2 ELP1 GPRASP1 CLRN2 AARS2 COL19A1 AJM1 HSD11B1L STK32B SLC29A1 DNAJC12 ARFRP1 CYP21A2 CSMD3 ELP2 COL27A1 PI15 BARHL1 OR2G2 USP15 WIF1 GARIN4 CTAGE6 LCTL TMED10 PCDHGA7 BBX LCK RAC2 BSN EML1 WRAP53 OAS3 RHEBL1 RBP3 SEC23IP TBC1D9 LCT SNX15 MAP3K13 SPECC1 DHX9 XRN1 PERM1 CFH SETMAR ITGA2B FGF14 IPO7 TENM3 ZNF850 ABCE1 KAT6B PRDM16 FBXW7 HRC BTBD7 ENTPD6 SOAT2 MOGAT2 GPR107 HCFC1 PBX1 CSNK1G3 SLC6A12 TLR3 ZNF461 OTOP2 CIART KPTN ADCY2 FANCA ALPK2 SLC11A1 SLC2A10 RAD18 SMAD3 EIF2S3 POGLUT1 SRBD1 PYCR3 ZNF676 PIP4K2B OR6X1 LGR5 LRP6 GAN SLC30A10 ZNF90 UBE2E3 SGSM1 MSH5 PEF1 DUSP23 PLTP LRTM3 DUOX2 PGC PRDM5 HSD17B13 PRDM9 NTNG2 MYRF ZMIZ1 ANKRD30A TJP1 ROBO4 ACTR1B SSH3 MACF1 CHAF1A SIX3 NT5C3A HOXC9 PDK1 TGIF2LX MYOF TBC1D4 LONP2 KAT2A TIGD1 KCNN3 PLEKHG5 NINL INKA1 PCDHGB7 EXOSC4 PI16 CSMD1 SH3GLB2 DNAJC27 TSG101 ORC5 ATP2B3 OTOF APC LDLRAD4 CEACAM20 GRK2

Column: 41598_2020_57476_MOESM5_ESM.xlsx-REACT-010-Unnamed_6
Caption: We investigated global mutational patterns by analyzing base-substitution profiles and mutational signatures in tumor samples27,3**4**  Supplementary Dataset 4
Genes (111): FNDC1 CDH11 DCBLD1 ZFP64 RANBP17 USP11 PRKN MUC16 COX18 PCDH20 RAB3GAP1 TBC1D15 PRIMA1 TMPRSS11F XRCC3 KLHL32 DCAF12L2 ZNF205 ROBO1 ATRNL1 APC MAP3K13 ZNF764 ABCA2 IFT172 PGRMC1 MRPS17 PLCB3 APOB ITGAM RIOX2 FZD6 GJB7 ZNF606 PCDH17 CTAGE1 NRG2 KLHL34 SLITRK4 MGP DLGAP4 ZNF354B AVIL ACBD7 ARSF TRHDE BIVM-ERCC5 RND1 CD109 SLCO3A1 MAGEC1 LILRA1 CHTF18 MMP16 CENPI STAM SOX9 TP53BP2 ADAMTS12 ADAMTSL3 CCT8 COL15A1 C4orf17 MYO18B SYT14 SLC9A7 PLEKHH2 DHRS13 NCOR1 FHAD1 TFAP2B NBEAL2 EPS8 AR NLRP3 SH3TC2 SLC1A2 LILRA2 NRAS DOCK1 DYNC1I1 DNAH8 ST6GALNAC3 HECW1 AFF3 PCDHAC1 ZBTB2 IRX4 FBXW7 TESPA1 SMPD1 KIF1A ADGRL1 IZUMO3 ZDHHC1 SYNE1 HNRNPA1 TP53 DMD ALPK3 CFAP58 ZMYND8 LZTR1 FUT9 PXDN FERRY3 EPB41L5 RNF38 DCHS2 ATP10D LENG1

Column: 41598_2020_57476_MOESM5_ESM.xlsx-REACT-011-Unnamed_6
Caption: We investigated global mutational patterns by analyzing base-substitution profiles and mutational signatures in tumor samples27,3**4**  Supplementary Dataset 4
Genes (93): PAX4 SACS CD109 LPIN1 DHDH TSPYL6 TP53 SLC12A4 APC SYNJ1 ZSCAN5A OR8K3 CPAP ZNF675 KMT2C PTPRM CHAT FBLN2 PBX1 CACNA1F VPS39 ITGB6 DRP2 PRR32 CASP8 WNT10A SLC25A52 SLIT1 TTN DEFB132 CPS1 CATSPERE STARD9 ITGAD NUPR2 PENK NMD3 MTOR BCL2L15 TBX15 FOXJ3 NOX1 SCEL UST TEX29 TRPV5 NEK5 CMKLR2 ZBTB37 PDE4B LCA5 PCDHGA10 CNEP1R1 SCMH1 TRIM64C STEAP4 RYR2 LRTM3 PCDHA11 GBP4 TRA2A PIK3C2G SLC5A2 TNC C21orf140 RASA3 PCDHGB6 GPR149 POP1 MECOM STAM KLHL4 FAM149B1 ZNF75D PLCB1 TSLIG3A ZNF674 HDAC2 ZNF582 PKP2 CIMIP4 NALCN PEMT SRRM4 TRIM71 ARHGAP31 SVEP1 ZNRF4 JAKMIP1 ELFN1 CRACDL PER3 SCN7A

Column: 41598_2020_57476_MOESM5_ESM.xlsx-REACT-014-Unnamed_6
Caption: We investigated global mutational patterns by analyzing base-substitution profiles and mutational signatures in tumor samples27,3**4**  Supplementary Dataset 4
Genes (111): BRWD1 MED12L PPEF1 SLC35D3 PPP6R2 ACVR1 NBEA GAD2 ADAM29 DISP3 IL23A PML LNX2 KRT2 CNTNAP4 THY1 PCDHGB7 HOXA1 PITPNM3 OCA2 PROKR2 USH2A ADAM18 PKHD1 NLGN4X UNC5D PPP3R2 NIM1K GNAL CNOT12 TARP RNPEPL1 DLG2 GALNT10 ZNF530 SORCS2 KRT6B SETBP1 MAP4K1 SLC17A1 DOK5 A4GNT F13A1 BDP1 AHCTF1 PTPRC ZBTB46 OSBPL6 GABRG3 ADCY4 AKAP9 CDAN1 SLIT2 ERBB4 TOMM70 TNFSF4 KRT14 B4GALT2 INPP5D LPXN APC CAVIN2 UBA1 CD2 OR5K1 CRYBG2 ZNF768 PACRGL JHY PIK3CA ATP2B3 TRIM64B SYNE1 POLR3A C4A GDAP1 MAP2 HIPK3 JPH3 NPC1L1 GANC DLL1 SI C11orf65 RPS3A MAP2K5 KDM6A ABHD11 TRDN HLA-DQB2 ADAM17 CMYA5 COL12A1 TP53 ZNF433 IL12RB1 PYGM MDGA1 UHRF1 CSMD3 PAQR9 ROR2 SLC6A14 LRRC3B TTN FLNA WDR64 SMARCC1 COQ3 FRAS1 KCNT2

Column: 41598_2020_57476_MOESM5_ESM.xlsx-REACT-015-Unnamed_6
Caption: We investigated global mutational patterns by analyzing base-substitution profiles and mutational signatures in tumor samples27,3**4**  Supplementary Dataset 4
Genes (117): TBC1D15 TJP3 C8A PRR21 GJA1 REEP5 MPDZ KMT5B ZNF256 PCDH17 CAPN14 UTP25 MAP3K1 ZIC2 MTG2 SORCS3 EDA2R APC PLEKHF1 PPP1R35 ACACA PCDHGA7 AGK ANKS1B MEGF8 DOCK2 JAKMIP1 USP26 TRIML2 TGS1 SLC13A1 CCDC57 TP53 CPED1 TYR KIT CEP120 TTN CLCN3 GLUD2 GABRD CDC50A NID1 ACTN3 PKD2 CFH WDR11 RP1 LRP2 ANAPC1 SMOX IFIH1 DNAH11 LRTM3 PXDNL KCNH7 KLHDC7A CORO6 PTK2 BIRC6 ABCA4 NBAS SFMBT2 RHOQ EVC2 TSSK1B CCDC141 ZNF326 C6orf118 CDC73 RYR3 RLN1 DPP6 GRIN3A NRAP UTP14C SLC4A3 TNN MECOM SORBS1 INTS6 ZNF622 LCTL TBL1Y ZBTB44 TRIO ADAM29 SYNRG CEP170 FRYL PRRC2B SMAD2 MYOF PKD1L2 RALGDS HEATR5A VEGFB CALHM6 FAT2 GLP1R ADGRV1 ARHGEF25 ZNF92 SLC25A46 ZBTB8B NAV3 MYO3A TMEM132E IBA57 HECTD2 PKP1 AKAP6 SDK1 CTNNA3 TRMT1 DIO3 APOA4

Column: 41598_2020_57476_MOESM3_ESM.xlsx-Supplementary_Table_2-Supplementary_Table_2-_Primers_used_in_targeted_deep_sequencing
Caption: following instructions provided by the manufacturer. Loci harboring clinically-relevant mutations of TP53 (codons 175, **2**)  Supplementary Dataset 2
Genes (6): APC NRAS BRAF TP53 KRAS PIK3CA
